Paper: PMC4431685 (part 2 of 3)
Source: Rummagene, which extracts columns of genes from supplementary tables. Genes are given as human symbols even where the study used another organism, and not in the table's order.

Column: pone.0127007.s010.xlsx-Control_vs_Normo-Gene_name
Caption: versus normozoospermic = 1895; control versus asthenozoospermic = 2092; normozoospermic versus asthenozoospermic = 1592 (**S4 Table**)  Gene selection analysis.Supplementary data on gene selection analysis when the three groups were compared with each other (feature parameter set = 5000).(XLSX)  Click here for additional data file
Genes (1857): AIP, ALOX15B, PRM2, SHISA2, IFIT5, URM1, E2F4, MYO3A, PDE3B, PLEKHG4, MYCBP2, CYBC1, FOXF2, ABHD10, GSTM5, GLMN, CABYR, TARDBP, KIFAP3, PRSS54, PPP3R1, HBS1L, PIK3C3, ZFY, CEP85L, TRH, SEMG2, TMEM256, PRR20C, FBXO5, BMP8B, KLHDC8B, RTCB, KTN1, ZNF404, SORD, WFIKKN2, ING3, HSF2, KRT81, ADGRL3, AGR3, FBXO43, SPOPL, ANKRD62, CENPE, KHDRBS2, MAPK15, ZNF689, CHCHD2, TENT2, ZNF92, PGAM4, NECTIN3, TM4SF20, NUDCD1, UQCR10, STRN4, SENP7, ME1, HSPA1A, ZNF681, ARHGDIA, TRIM37, PDCD4, DNAH17, PIK3C2G, P2RY13, FTL, TYW5, CBX3, LILRA3, TSC22D3, OTOGL, RPL28, CSNK1E, KARS1, MIB1, HDDC3, SLCO6A1, LNPK, KCNT2, ADRA2C, IDUA, TMEM161B, TMEM168, WBP4, PDZRN4, CPA3, SPACA4, SMAD6, DEUP1, DDAH2, SENP6, GEMIN4, SAMD9, ACSS3, RAD54B, CD36, SNX3, TOMM40, ALX1, TBC1D32, DYNC2I2, SLC13A4, RPS13, USP22, EYS, UBA5, PABPC1, NLRP6, CLDN15, OAZ1, GTPBP10, GDF15, CANX, ZFC3H1, ATP5MF, ADGRL2, TOPBP1, CINP, ZC3H18, OR5H1, JUNB, ZDHHC2, PIGK, ZDBF2, SLC30A9, KISS1R, CLU, DBT, OR5K3, FKTN, PDE6C, FER, TIA1, ODC1, TPMT, STX7, PLSCR4, KAT7, MON2, CNTNAP3, ZNF280D, TAS1R2, ZNF461, OR5K1, CLPX, EPHA5, FZD10, CENPC, THAP2, MND1, SLC26A7, VWC2L, SNAPC1, OR6C6, COX16, RPL9, RPL7A, RBMY1B, CRISP1, SPINT3, COX4I1, STXBP3, NKAPD1, DNAJC10, DTD2, DNAH14, TMEM106A, SNRPD2, DOP1A, SIRT2, IDH3G, ETAA1, CARD9, CTNS, DNAAF3, RUVBL2, CFH, PHLDA3, NOP53, NDST4, RBM11, RPS23, NT5C3A, CACFD1, THAP7, CDK17, UCHL1, BOP1, KIF4A, PTH, HEXIM2, KISS1, SLC27A2, PCDHA2, CHORDC1, ATPAF2, CAPZB, HECTD2, CDSN, FAM186A, FBN3, PDC, SLCO1B1, OR8I2, MPDZ, RPS24, SLC9C1, AASDH, SEMG1, PIP4P2, SACS, SPAM1, LAMP3, FOXA1, GOSR1, TAF9, SAMD4A, FERRY3, RAB11A, NOP10, NSUN4, RASA2, UNC13C, C18orf54, TRIM28, THEMIS, FIGNL1, TBC1D15, CHEK1, DPP10, KRTAP5-5, CPLX1, STOML2, TMPRSS11F, JCHAIN, SPINK6, AMD1, TNKS2, ATP6V1G3, PKD1, H2AZ2, BLCAP, PLOD1, H3-5, GOLT1B, ZNF395, NTS, PPP1R14B, PHF1, SGCE, ILF2, NDRG1, SRRM2, CDH10, GUF1, CST6, CNBD1, CSK, GC, MMUT, VPS13A, EEF1A1, TMTC3, SNX4, FAM91A1, TBCK, SLC36A4, XKR7, ZBBX, UPF3B, MTHFSD, RPS4Y1, IFNG, RPL24, GPR180, DLGAP5, AGPS, TDO2, PTPRCAP, RGPD3, RPL10A, HGF, H4C3, CRYZ, CDC42BPA, MFSD1, RAB3GAP1, MIX23, CFAP54, RABGGTB, ARHGAP12, CHL1, SV2A, AMTN, SART1, REX1BD, FLRT3, CYB5A, ABCF1, HNRNPM, PCMTD1, EFR3A, CES1, SPC25, MRPL51, EEA1, ITGAV, SGCB, RPL14, FSTL5, ODF2, FIP1L1, FIRRM, PTGS2, ANO3, MMAA, GRINA, SHMT2, ADRB1, ZFYVE16, MRPL20, TRAT1, CAMTA2, SNRNP48, PDS5B, CNTLN, REDIC1, BRD2, IFNK, ANKRD7, RPLP2, CHIC2, RPS8, ERBIN, PYROXD1, SLC6A15, GUCA1C, PROS1, SRP14, NEK1, FBXO47, ZBTB37, ATRNL1, TRHDE, CNNM2, CIAO2B, ZNF135, KLHDC1, ATP5F1B, RNF180, SBDS, USP15, KLK4, TMPRSS11A, TPRN, DEXI, CCDC102B, CD68, KLRC3, SSBP2, ANGPTL1, UROD, RPL19, OR8H3, AFM, CABCOCO1, PRPF39, HBQ1, ECHDC1, CRACR2A, CENPW, HDLBP, PUS7L, CDX1, ENPP1, CIP2A, ATP5F1A, METTL4, KIF18A, SKAP1, TRIM17, SYCP2, SNU13, TSLIG3B, CROT, PTBP2, MYEF2, NOC4L, DORIP1, AHR, ACAT2, KXD1, CYP4F22, HDAC2, TPTE2, SLCO1C1, GNA12, GRB14, UGGT2, DTWD1, DPH7, LUZP2, CFHR1, MLST8, IL31, ASB14, STATH, ADGRA3, RTKN2, ARL8B, GOLGA6C, CFAP47, HCFC2, ITGA4, KATNAL1, ZCCHC4, PUS7, NFXL1, RLIG1, CLK4, UBA52, MT-ND3, IL18R1, ERH, UGT2B17, FYB2, FAM174C, RPS25, ZNF747, KIAA1143, WDR91, MUC15, MEX3C, WDR47, MTX3, SPECC1, RPL6, DPY30, BDP1, FOXR1, UBE2Q2, TMED4, STARD6, HSFY1, ANKRD30B, ZNF429, SLC25A1, RBM46, H3-3B, MEGF8, GLYR1, EIF3F, ZMYND19, TMX1, CRTC1, CADM2, ATRX, NME4, PLAGL2, SRSF9, GCLM, CDAN1, GK5, TPT1, MYSM1, IRAK3, RPGRIP1L, OR5T3, HCN3, SAMD12, TUBB, TESC, ZRANB2, WSB2, VAMP4, H2BC1, ASB5, ATAD2B, NIPSNAP3B, RRH, ARB2A, BASP1, ZNF568, FSIP2, OR8H2, NKX2-4, CD52, PRM1, CLIP2, TSACC, SLCO1A2, TMPRSS9, CLIC1, OR6C74, ANTXR2, DECR1, IBTK, TSEN34, SMDT1, LRRIQ3, ADGRL4, EML3, UBAP2L, PLBD2, RPS27A, CHRM3, CCDC178, GABRG1, B4GALNT4, TMEM38B, NDUFV3, EIF3D, ZNF98, HPCA, PAK2, CACNG7, RAB11FIP4, PEBP1, PDE5A, PPP4R4, POLR2B, FRS3, TSPAN16, GTF2H2, MT-ND1, GPR137C, SEMA3D, DKKL1, NAA16, FZD1, RIPK2, LITAF, PISD, KIF23, C4A, ASPN, HAPLN1, SELENOP, MICAL2, GNPDA2, CNOT4, PLEKHB2, AP1M2, MT-ND4, ELOB, NMRAL1, IFNA5, CCNC, DLL3, TESK1, RNF217, HAUS1, FBXW4, DEFB114, HELZ, SLU7, DNAL4, DRD4, MAST1, GLIS1, MED21, IQSEC1, CTDNEP1, COA3, ARFIP1, UQCC4, NUP37, ITGB3BP, NARS1, SNORC, MRPS18C, BRINP3, RAB13, ZNF566, PDE9A, C4orf33, SSX2IP, NEK7, GTF2F2, SULT1A3, OPA1, OR8K5, RANBP2, GTF2F1, TAF10, AMBN, CCDC126, NPVF, KBTBD6, OR13C8, MT-CO1, CLDN3, HELT, RAB18, SCMH1, LARGE2, LDHD, TOP2B, TFDP2, ISY1, AMELY, CYP26C1, ADK, ELMO1, SH3GLB1, SRBD1, TFPI, SH3GL1, LIPN, ITM2C, GNG4, PGAP6, ANGEL2, CLASP2, CCDC122, LARP7, SDF2L1, ECHS1, RPL41, MAP4K1, SMARCAD1, MOXD1, C19orf53, FAM86B1, ZC2HC1A, RPS12, SGTA, RNF14, NT5DC4, STX19, STK11, GLS, TRMT11, TMBIM4, RIGI, TFEC, METTL15, GYPA, TNNI3K, MT-ATP6, OR6C3, DCDC1, CWC22, HINT3, HDAC11, UQCRQ, GDF1, IFNA21, HNRNPD, ERGIC1, LIPT1, PLA2G6, TOM1, IPO8, PRELID3B, ATM, SOS1, ATP5IF1, RPL36, ABCA10, MBTPS2, ZNF732, LRRK2, SLC9A1, BMP8A, ZPR1, MAP3K1, IK, TNP1, RBMS1, PCBP4, ENPP2, ISOC2, SERPINB4, OR11H1, CDY2B, STARD7, FSIP1, FKBP1A, TAS2R19, SPART, ARHGAP5, GORASP1, ADAM33, NETO1, IPO11, WRN, TBC1D23, EPHA8, POP7, SGF29, TP53INP1, NDUFB4, PSD, COX8A, MEA1, GNB1, MIEF1, RHBDF1, CSN3, UGT2B10, CDC7, CLEC6A, PLA2G2E, C14orf39, PFDN4, MRE11, TACR1, RFC3, CSNK1G3, OSGEPL1, RGS1, DEPDC4, HCN2, TMEM160, CLGN, HSPA8, PPIP5K2, CDH9, PPP1R12A, KIF27, GULP1, LMNB2, NUCLEOLIN, ARF3, TAS2R20, ABTB1, SHISA5, CGRRF1, LYST, PANK2, RPS7, NKX6-3, PARPBP, ROPN1L, PKN2, LMBR1L, CCDC112, PHYHIPL, ZNF724, ARL6, TNFRSF1B, POLR2A, TAAR8, SBK2, GDI2, FOXD4L6, UBL5, SPATA1, XKR3, SYCP3, SPINT1, ANKRD60, CCDC38, RPL18A, VCAM1, CD300C, EFCAB7, KLHL1, FBLN7, LYZ, CYS1, MEX3B, KCTD3, NLGN1, TCAP, WDR3, CRISP3, RPS3, KLHDC8A, PIGB, KLRC1, SART3, ALB, CFHR4, CYB561A3, LELP1, ZFYVE26, RUMY1, CNOT12, ACVR1B, COMT, ABCC9, WDR36, AKR1E2, ANAPC1, MRGPRE, JTB, NPC2, CLEC4G, RAD9B, HYOU1, CRIPT, FNDC3A, PNPT1, USP16, OR10G7, ABHD17A, TNFRSF19, SCN9A, DHDDS, TMED2, COL11A1, SNAPIN, SAMTOR, AP1B1, CCDC9, TMBIM1, RIMKLB, CNDP2, FRG1, ASPM, NDUFC2, PCYT2, CRAT, NELFB, DIS3, ZNF711, SLC6A1, ERGIC2, IL33, LRRK1, ZG16B, MAP6D1, RPL11, MRC1, CFAP210, ATF5, SMNDC1, ARFIP2, SCLT1, FANCL, TMA7, AZI2, DPM3, MKKS, TRAPPC1, BOK, TBC1D3B, SKA2, SPOCK3, ACTR3, ACTB, COPA, NAT2, CDK1, SRF, DACT3, TRMT112, HTN3, RPL13, SEMA3A, FOXP4, KIF2A, ATP13A3, NAP1L4, GLRX5, ST6GALNAC2, SRFBP1, COMMD2, AP3B1, ANGPT1, VRK1, CNIH2, EDF1, ACTG1, SP6, ZNF729, NANOS2, RACK1, RPS5, SNX16, SOWAHC, FNTA, PRSS35, CIRBP, NDUFA2, S100A10, ELP4, MAPKAPK2, GAPDHS, ETHE1, POLR2C, ESRP2, GPX1, TMEM135, HNRNPL, PLOD2, LGI4, LTA, PGAP1, LYRM4, GABPB1, VIRMA, TCIRG1, DGKB, LMBRD2, ZBED8, ZZZ3, NDC80, TAS2R8, NKX2-6, DPY19L4, STXBP4, COG6, DEFB128, TRAK2, GFM2, TRIP11, TAS1R1, CNTN2, CSN1S1, RPS4X, SMC4, ERCC6L2, DDX43, MOSPD2, TMPRSS15, ROCK2, TINAG, MGA, ADAM17, CHD1, RPL27A, PCDHB3, SLC12A2, YBEY, LRRC39, BCHE, GPR22, WDR89, NIPBL, CFL1, CASD1, GSTA2, SKAP2, GAGE10, IGFBPL1, ATG16L2, ERI1, MPP2, EIF1, SNX10, RAB1B, MEIG1, CLCN7, RUNDC3B, DUSP19, RUNDC3A, ADIG, SLC38A6, TMEM232, GPC1, CCT6B, PSMA6, SMPX, PCM1, ODF2L, INHBC, ANP32E, GABARAP, IFT122, CWC27, GUK1, PNKD, SLC4A7, SAT1, CSMD3, SI, XRN1, CCNA1, PCBD1, CTDP1, TRAPPC6B, PICK1, RPL4, MEF2B, OR5M3, C1orf116, TRPC6, LRRC61, RPL31, IFNA4, NDUFA13, CLEC18A, LIPJ, UBE2R2, CAPN7, ORC4, EPN1, NEDD8, STXBP5L, TMEM65, AKR1B1, RANBP3, CDHR2, LMNTD2, SLC8A2, ATP2B1, MT-ND5, RPL30, DEFB110, DNAJB4, BROX, EHBP1, RPL38, CSN2, MTX2, GTF3C3, ADGRA2, BLTP1, C9orf72, ADCYAP1R1, CACNG8, NHLH2, OXR1, RPL27, RBM24, WDR75, ARHGEF39, EEF2, TRAPPC4, MTBP, PGLYRP4, ARFGEF1, PTRHD1, IL10RA, APRT, RNH1, S100A11, BAZ2A, GNRHR, INTS13, NPFF, ZNF107, CERCAM, SLC25A42, ANKRD12, LARP1, OR4S2, EHD1, NDFIP2, ACP6, IFT56, MRPL2, WNT10B, CTBS, NUDCD2, PYCR2, SLC25A25, SEMA3E, PLA2G4A, NBEA, CHST12, TTC6, MSMB, HSP90AB1, UFC1, HOXB8, ZNF638, RBM45, KREMEN2, PHB2, ADAM23, BOD1L1, PSMF1, ZCWPW2, SCRT2, NAP1L1, DEFB112, DNM1L, RPL35, TPI1, RERGL, KRIT1, CGGBP1, PKM, KRR1, TMEM91, PTPRZ1, PPWD1, AKAP1, MT-ND6, TXNDC9, GPBP1L1, METTL25, ZNF208, NUMA1, SASS6, THOC7, EMC2, XRCC4, RPL8, HPGDS, MCM6, UBLCP1, BOLA3, DYNC2H1, ELOF1, BAZ2B, SPMIP7, PPFIA2, KRTAP5-7, MT1X, SAMD14, TMEM126B, HBA2, PHTF2, CBR1, DGKH, LBX2, PIM1, ENPP5, C4orf17, UTP15, ATG4B, YWHAE, POLK, PARK7, ZNF506, PPP1R3A, SMARCA1, PPP1R11, CKAP2L, AKT1, KLHDC3, SCAF4, RBM26, ABHD1, PSMB10, TUBA1B, CDC34, CLDN8, NUDC, PFDN5, MEX3D, SLF1, NLGN2, PSMA7, MTA1, NBR1, SKIL, ABCA5, CNNM3, VASN, PAM, GAGE12C, GPI, H1-6, CCDC82, TAF1D, MAD2L1, ALG3, EGF, WDR17, SF3A2, MAPK3, OMD, XIRP2, RICTOR, CXCL11, TYW3, SLC33A2, ATP5MK, SMCHD1, FERMT3, AHI1, CRTAP, TBC1D10B, C8orf82, USP2, CCDC91, MMS22L, S100A7, ZNF641, PPDPF, SCN2A, FNDC8, MOSPD3, MFSD2B, INPP4B, FBXW10B, CFHR5, NPM1, USO1, SHOC2, TNFAIP6, NAALAD2, ADAM7, NONO, HLA-G, ELOA, MT2A, AQP4, CDC27, PSMD14, KANSL1L, MT-CO3, ICE2, KCND2, PCNX4, KHDRBS1, YY1, SYNRG, DAD1, CNPPD1, ATP5F1E, NPHP3, PHIP, GNPNAT1, ZNF587, FBXO4, UBB, LHX3, CENPI, CKB, ZW10, PRPF8, MCMDC2, ZNF257, CYLC2, RAB23, CHST5, PIGN, GPR45, GATAD2A, CDC50A, RPL34, RPS17, UBE2D1, BRWD1, MSRB1, MORF4L1, ATP6V0B, RPS20, JAK2, ABRAXAS1, SMC3, TMEM258, NKX2-3, EIF4A2, ZNF480, CAPS, IL13RA2, RDX, DDHD1, USP53, GYS2, DAZ1, ATOH7, ZBTB38, MRAS, VWA8, CASP5, HELQ, DYDC1, WDR44, PFN3, GNAS, SERPINI2, CNTROB, ACVR2A, TTC9B, STEAP1, NAA15, RASA1, POLR2K, KRTAP5-11, HCN1, RPL35A, AKAP11, RPS9, HCFC1, MAP4K3, RAD17, TTLL3, CCT6A, NEDD4, SAMSN1, IZUMO1, ADGB, NF1, ITGA8, SLC13A1, SNRPB, CLDN5, CARM1, ZBTB41, BMP2K, GRAMD1C, CAPS2, FBXO17, EDNRB, H2AC18, IFT88, MYH7B, IQUB, DDX3X, BRD9, RFX6, CHAC2, LCORL, CEPT1, UBA6, NAA38, MPC2, CEP44, TMA16, TMPRSS2, HNRNPK, SLC35H1, CHST2, FIS1, DCLRE1A, S1PR4, AGTPBP1, NDEL1, LLPH, CCNE2, SULT1E1, CFHR3, GPR6, PRPF40A, RNGTT, ARHGAP29, FOXP2, CCDC18, CENPQ, POTEC, TTC14, ZC3H7B, VPS13C, NACA, TONSL, ARG2, EEF1B2, STK31, SYT14, DBP, SCN7A, ARHGAP11A, FTH1, NADK2, ANAPC4, HMCN1, TRAPPC2L, TRMT10A, RNASE9, ZSWIM2, RAB11FIP2, ATP6V0E1, RMND1, LMBRD1, MMADHC, FBXW7, PLEKHH2, FIMP1, YWHAQ, FOXRED2, CENPK, BAP1, RXFP1, SPDL1, XCL2, VIP, LRCH4, SRRM3, PTPN22, TEX47, KRAS, FAM227B, DCUN1D1, SLC5A10, SCAND1, UFL1, ARRDC1, EIF3I, MARK4, ELMOD2, ANOS1, SERPINB7, E2F5, ADAM2, OR4P4, GOLGA6L4, DDX1, ZBTB7A, FNDC4, PYGB, NDUFA7, TNK1, TUBA4A, DUSP8, TMEM147, DDX46, FANCB, ZCCHC3, WDR1, ARL13B, JUND, CENATAC, IGLON5, MYOZ2, LYSET, ALDH1A1, PGAP2, IAPP, CUL5, RFTN2, GCG, PHF14, JPH3, TBC1D8B, JMJD8, TMEM106B, DIO3, CARHSP1, SKA3, EPGN, ESD, BLVRB, FAM76B, DRICH1, NFKBIB, LTBP4, MYOT, SMARCB1, KLRK1, LRCH2, SPATC1, TMEM150B, LRGUK, MRFAP1, INPP5F, TCEAL3, ANAPC5, UTS2R, AP4E1, TRMT1L, PKHD1L1, IL2, IDH2, ABCD3, PMCH, RNF146, EXOC1, CDH8, UBR2, ARF1, DDX5, RPL12, GJA8, CC2D2B, RPL3, GBE1, FGF7, TERF1, TMEM181, DEDD2, SNRNP200, DDX60, PALMD, DOCK7, PSIP1, LPCAT2, DBF4, C1QL1, NOSIP, RPL29, WDR43, CALM3, CHRND, KIF21A, CCT7, HSF2BP, HLTF, ANKRD30BL, DIPK2A, KIAA0825, ARIH2, MAEL, NEDD1, OSBPL8, BIRC2, ST6GALNAC4, CEP135, RMP64, BIRC3, NUF2, ODF1, SLC25A38, WDR77, HMMR, C1D, STX12, VPS35L, SCFD1, CP, SWI5, HMGB4, CNGA4, ARK2N, TBC1D19, OTUB1, LRRCC1, IARS2, NRIP1, RADX, FNBP1L, RABL3, GDI1, XKR9, CATSPERT, RWDD3, ERI2, HNF4G, NPY5R, OLFM3, CEBPZ, BTAF1, ZNF721, CAPNS1, DGCR6, RAP1GDS1, C11orf65, CDK5R1, MS4A13, SSTR5, EGLN2, UBA3, ANKRD53, GGACT, PEX3, DDX60L, TC2N, RB1, COL21A1, PRKAA2, NBEAL1, ATG4C, MNDA, GALNS, KLHL8, HDGF, C10orf62, IFT74, MYADM, MDH1B, ZGRF1, CYTH2, SDHB, CALCR, MSH2, HABP4, GCA, HSD17B12, ERO1A, SLC38A7, SIX3, DAP, PRKRA, POU1F1, RPS6, ERI3, TMEM102, ACADVL, CYRIB, DCN, RAB3GAP2, RNF114, ISLR2, SLC25A40, FASN, NPIPB3, PLCZ1, EPC2, RALGAPA1, SMC2, GAL3ST4, SPINT4, SLC45A3, DYNC1I2, SELENOI, TECRL, ST8SIA4, MAGED1, FAM47E, BLZF1, HES2, STAG1, GSTP1, OR2A42, PAN3, PEX13, ANO6, SLX9, DNAH12, IFI44, ZNG1F, LRRC70, LYPD4, CEP290, BNIP2, SLC35A4, C11orf58, GXYLT1, PNISR, FGF11, TSSK6, SNX14, ARAP2, UCHL5, CCDC181, WBP2, TSPAN11, EOLA1, SPATA31A7, FAR1, DMTN, TTK, DSC3, OR4C11, SLC25A6, ASAH2B, CCDC110, RNASEK, PSMB2, EDEM3, ASCC3, PRLHR, SLC7A11, CACNA1I, ZNF254, HFM1, INF2, BMPR2, RPE, RNF181, SHC1, CETN3, C5orf34, ANGPTL3, STXBP5, ODR4, C6orf58, STYX, TUFM, DNAJB14, NCAPG, TAFA2, CSNK1D, RPL23, CLEC4D, FAU, SLC25A3, RPL18, HIGD1A, NRBP1, VPS50, NMU, HNRNPA1, ACTRT2, HDAC9, PIBF1, MZT2A, TMSB10, CEBPB, FCF1, NCAM2, DEPDC1, PHF7, MPHOSPH10, KPNA6, ETFDH, FFAR3, ALCAM, FOXO3, GPALPP1, ATAD1, HORMAD1, AMY2B, F13B, GORAB, USP33, CHMP2A, PSMD6, BMP5, SULT1B1, NEXN, RPS6KA6, LYPLAL1, IRF2BP2, ZNF513, SCN3A, FBRS, KLF11, TPR, RAB28, ATP4A, LENG8, POLD3, ADCK5, RIC8A, H2AC14, CNTNAP4, NRARP, RHOA, NKD2, HIBCH, SKIC3, CACNA2D1, C2orf15, PTBP1, SGO1, ZNF737, HNRNPC, OMG, SSR2, KLRC4, GNGT1, GLTPD2, TBK1, YME1L1, SCAPER, SMG1, UTS2B, CRYGS, ESF1, GPX4, C8orf34, ZNF679, RPS11, ANKRD26, NEK10, ANKAR, RPS15A, RAB5C, SAMD3, OTOR, LRPPRC, TUBG1, THOC2, DENND1B, ATR, MT-CYB, ECI1, TMEM141, RELCH, ABI1, TAX1BP3, TNFRSF13B, DNM3, VAV3, VPS13B, DRGX, CEP83, TMPRSS11E, SMC5, RSRC1, RABGAP1, ETNK1, MDGA2, CEP170B, SPDYA, EXOC6, OTOP2, PTPN1, FPGT, KLK3, IL13, SLC35F5, OR2Z1, UBC, BCAT2, CFL2, CCSER1, SESTD1, SOHLH1, LRRC7, GAPDH, CCL20, RAB11B, LRP1B, MELK, ZNF583, AKAP9, NHLRC2, TEX30, FAM169A, ZNF680, DSG1, SLCO1B3, GKAP1, CHML, SCML1, WASHC4, RNF151, HINT1, CHMP2B, HSPA13, ESPL1, UGT2B7, XXYLT1, FBXW5, SLC33A1, LCA5, IRAK4, PSMD8, SLC35D1, RIOK2, TCF20, LRRC40, VKORC1L1, CEP104, TM6SF1, TBX3, HAGH, CLEC12A, RFX1, ANO5, MTREX, KRCC1, EVI5, RAB5IF, SPAG7, ANKRD49, SMAD4, COPS2, PGBDF, EIF4G2, LIPI, IL5, NUBPL, CCDC138, CTSO, PACSIN2, MT1G, RTL8C, FASTKD2, IDH1, KIF14, MGAT4C, CKS2, PTPRC, ZNF90, AP1AR, PHF20L1, PAGE2, SCRN3, ITGA3, SCN1A, TTLL7, NBN, UGT2A1
